Paper: PMC8664513
Source: Rummagene, which extracts columns of genes from supplementary tables. Genes are given as human symbols even where the study used another organism, and not in the table's order.

Column: ECAM2021-5338182.nxml--Protein
Caption: targets were retrieved from DrugBank database. The targets of main ingredients are illustrated in **Table 1**  Targets of tiger bone's main ingredientsExtracellular calcium-sensing receptorCALRCIB1PDCD6SRICHP1SPARCCANXFBN2S100BCASQ2RGNPEF1S100A6TPT1CIB2S100A13CASQ1NUCB1NUCB2CALM1FBN3GCACADPSCALM2CALM3S100A16CALB2CAPSCADPS2CALR3NRXN1NCS1No protein
Genes (32): CADPS CADPS2 CALB2 CALM1 CALM2 CALM3 CALR CALR3 CANX CAPS CASQ1 CASQ2 CHP1 CIB1 CIB2 FBN2 FBN3 GCA NCS1 NRXN1 NUCB1 NUCB2 PDCD6 PEF1 RGN S100A13 S100A16 S100A6 S100B SPARC SRI TPT1
